Paper: PMC10800869
Gene lists read by software from the paper's tables and supplementary files (Rummagene). Names were converted to human gene symbols, whatever the organism studied; row order is not kept.

Column: fphar-14-1331687.nxml--Gene
Genes (12): ABCG2, ABCB1, ABCC1, ABCC4, ABCG1, ABCC2, FPGS, ABCC5, GGH, DHFR, ABCC3, RFC1
